Gene lists read by software from the paper's tables and supplementary files (Rummagene). Names were converted to human gene symbols, whatever the organism studied; row order is not kept.

Genes (11): CD163, CD38, CD4, CD68, CD7, CLEC4C, FOXP3, LAMP3, MPO, PECAM1, SMN1
Column: 41467_2025_66629_MOESM2_ESM.xlsx-16_antibody_targets-Unnamed_1; 41467_2025_66629_MOESM2_ESM.xlsx-Antibody_concentrations-Unnamed_2

Paper: PMC12748953
